Paper: PMC10618649
Gene lists read by software from the paper's tables and supplementary files (Rummagene). Names were converted to human gene symbols, whatever the organism studied; row order is not kept.

Column: ccr-23-0898_supplementary_table_s2_suppts2.xlsx-Table_S2_clinical_collection-Unnamed_6
Caption: Clinical collection used to validate GIScar (n = 469)  Click here for additional data file
Genes (10): ATM BRIP1 CDK12 CHEK1 CHEK2 FANCL PALB2 RAD51C RAD51D RAD54L

Column: ccr-23-0898_supplementary_table_s4_suppts4.xlsx-Table_S4_Gene_Panel-Supplementary_Table_S4_Panel_of_gene_used_for_the_GIScar_calculation_n_127
Caption: Panel of gene used for the GIScar calculation (n =127)  Click here for additional data file
Genes (126): ABRAXAS1 ARID1A ARID1B ARID5B ATM ATR ATRX AUNIP AURKA BABAM1 BAP1 BARD1 BLM BRAF BRCA1 BRCA2 BRCC3 BRIP1 CDK12 CHD1 CHD1L CHD4 CHEK1 CHEK2 CTC1 CTCF CTNNB1 DCLRE1C DOCK3 DYNLL1 EDC4 EME1 EMSY ERBB2 ERCC1 ERCC2 ERCC3 ERCC4 ESR1 FAAP20 FAAP24 FANCA FANCB FANCC FANCD2 FANCE FANCF FANCG FANCI FANCL FANCM FBXW7 FGFR2 GATA3 H2AX HDAC1 HDAC2 HDAC3 HUS1 ID4 KRAS LIG4 MAD2L2 MDC1 MLH1 MND1 MRE11 MSH2 MSH6 MTOR MUS81 NBN NRAS PALB2 PARG PARP1 PAXIP1 PIK3CA PIK3R1 PIK3R2 PMS1 PMS2 PNKP POLE PPP2R1A PPP2R2A PRKDC PSMC3IP PTEN RAD17 RAD50 RAD51 RAD51B RAD51C RAD51D RAD52 RAD54L RADX RB1 RBBP8 RFWD3 RIF1 RNF168 RPA1 RPL22 SEM1 SF3B1 SHLD1 SHLD2 SLX4 SMARCA2 SMARCA4 STN1 TDG TEN1 TOPBP1 TP53 TP53BP1 UBE2T UIMC1 XPA XRCC2 XRCC3 XRCC4 XRCC5 XRCC6
